Gene lists read by software from the paper's tables and supplementary files (Rummagene). Names were converted to human gene symbols, whatever the organism studied; row order is not kept.

Genes (7): FBXW7, HUWE1, MCL1, MYC, YTHDF2, BCL2, METTL3
Column: 41419_2025_7560_MOESM1_ESM.docx-1-mRNA

Paper: PMC11962166
